Source: Rummagene, which extracts columns of genes from supplementary tables. Genes are given as human symbols even where the study used another organism, and not in the table's order.

Genes (6): ASTN1, DLX1, ITGA4, RXFP3, SOX17, ZNF671
Column: v1.xml-Table_IV-Unnamed_0; v1.xml-Table_V-Gene

Paper: PMC13501511
